Paper: PMC13761437
Gene lists read by software from the paper's tables and supplementary files (Rummagene). Names were converted to human gene symbols, whatever the organism studied; row order is not kept.

Column: v1.xml-Table_1-Sow_ID
Genes (7): C12orf57, C6, C3, C7, C4A, C2, C5
